Source: Rummagene, which extracts columns of genes from supplementary tables. Genes are given as human symbols even where the study used another organism, and not in the table's order.

Genes (8): ADAMTS14, PNCK, KLHL17, EHBP1L1, DLL1, NLRP3, SLC6A19, APOB
Column: mmc1.xlsx-Sheet1-Unnamed_0

Genes (5): SLC37A2, RPS25, SLC14A2, SLC38A4, RPL27
Column: mmc1.xlsx-Sheet1-Unnamed_3

Genes (1175): SERPINB8, LMAN1, DNAJB6, GTPBP1, FGF7, ZNF512B, DDX5, SHANK3, MSC, ZBTB47, ADAMTS14, OR51E2, KRT6B, HDAC7, CREB5, GUCY1A1, TUB, CBX2, SLC2A3, PLOD1, ANTXR1, CCN4, TENT5C, OLFM2, SAA2, BMERB1, ZNF385A, RBPJ, ANGPT2, TOR3A, RILPL2, HK3, TACSTD2, NPR1, INSIG1, RGN, SPINDOC, SERPINA3, CEP128, GALNT18, DRAM1, PHF19, BACH1, FCGR3A, BTN3A1, MPDZ, FNDC3B, ZNF469, MEX3B, NPHS1, MTCL1, FKBP10, SORCS2, NHSL2, IMPDH1, GSDME, HIVEP3, GRINA, MAP9, SLAMF1, KSR1, EPS8L1, ELN, ISG20, GABRE, PDK1, CXCL6, ANOS1, TGM2, MEIS1, TSPAN9, SACK1A, BHLHA15, BTN3A3, HOPX, NTNG2, CLDN1, LYST, PHLDA1, ENO2, CD276, PLXND1, CCL2, GLI3, LST1, ADAMTS10, EID3, TNIP3, SNED1, COL6A1, XKR9, STAT2, RASGRF2, RHOBTB1, SLC41A1, CLEC5A, MDK, TPM4, TRPS1, MEFV, TIMP1, TYMP, NABP1, ERCC3, BICD1, AEN, CYBC1, TAGAP, CPEB4, KPNA2, CLCF1, AJAP1, DENND5A, ZNF461, LILRB1, MNDA, CCP110, LIMK1, ANXA1, LRP8, NRROS, VRK2, WWTR1, MMP2, IQSEC1, RUNX1, SLC43A3, SEC11C, LRRC8E, VASH2, ZNF467, B3GAT1, MYO16, CLBA1, SRPRB, RAP2A, BHLHE40, WNT2, SAMSN1, OVCH1, MAPK11, MFSD2B, ADAMTS2, HS3ST3A1, SLC15A1, FAM110B, LDLR, GCKR, SLC28A3, NXPE3, SNAI1, COL7A1, MORC4, PNOC, PTAFR, PLEKHO2, MBD4, ADM2, LTBP2, PLK3, GBP2, ZNF287, FKBP11, GABRP, TFPI, CDKN2C, TNFRSF4, DMBT1, CHI3L1, HIVEP2, VAV1, SHC2, PEG3, ZEB2, SERPINE1, THAP1, PTGFR, GJB3, ADGRF1, FILIP1, BGN, LIMS2, CEACAM6, TTYH3, ACOXL, COL6A3, LCAT, PLEKHG2, PLCG2, ELK3, DCUN1D2, LATS2, ENOX1, XKR6, HCLS1, MCL1, HSPA12A, MEOX1, ZFPM2, EMID1, TSHZ2, ANKRD13D, LAYN, ALPK3, AASS, MSI2, AGPAT4, SRPRA, NKX3-1, PIP5KL1, POU2F2, ACSL1, RFTN2, ADGRE2, MMP9, DPYSL2, S100A9, COL5A2, CLDN2, THBD, TXNDC15, SLC22A17, CBLN3, IL17REL, TWIST1, TMCC1, B4GALT3, NOTCH3, CILP2, MMP19, SOD3, PDE4B, CXCL2, PCBP3, ARHGEF3, ETV4, TLR6, AGAP9, TRERF1, CALU, COL4A4, JAKMIP3, AFF2, RHOJ, LSAMP, CA11, DYRK3, KCNJ8, GBP5, ECSCR, PHF21A, DERL3, PHF1, ATP8B2, VPS45, C4BPA, TRAM2, ALOX5, ARMCX3, RBPMS, PHGDH, SHFL, ARHGAP24, BRD3OS, LYZ, ASPHD2, TSPYL2, TPPP3, ST8SIA4, PKM, ACBD3, AKT3, TLR2, ODF2, RASL12, SOCS3, HSD17B14, ADCY7, MMP3, CRELD2, CARD14, MITF, SYT12, NUP188, CADM1, TMEM120B, KLK11, FICD, SLC4A11, CCDC71L, ROBO1, CEACAM4, EGR3, ANKRD36, JADE1, INPP4A, GALNT6, KLHL5, ST3GAL2, FCRL5, ZC3H12A, PPM1K, GRIP2, PROK2, ATF3, ATP2B4, CDC25B, PRRX1, CTPS1, SAMD4A, SNCG, TNK2, GSDMC, SPART, PDP1, FAM20A, COL5A1, FIBIN, POU6F1, GLRX, GPCPD1, PGLYRP4, MEIS2, TUBA1A, MAMLD1, PLEKHN1, C4BPB, COL4A1, FES, THSD7A, SH3BP5, HTR1B, CSF3, SPRED3, RERG, REG3A, ST3GAL4, APOB, TK2, SEC61A1, RAI2, CASP4, SERPINH1, PRG4, BLVRA, NUAK1, SPNS2, MSANTD3, COL4A2, BCL6, LILRB2, PDE1B, SRGAP2C, GOLGA8B, LRRC25, PTPN14, MCFD2, PNCK, SLC38A5, ESAM, ARGLU1, MINAR1, CSDC2, BSCL2, SLC6A6, CPS1, FOSL1, CAPN12, CD40, C3orf62, CEP19, SRPX2, CBX4, SLC43A1, ADAM8, CFB, RTP4, GRHL3, MEI1, EFCAB7, USP48, ACTN1, TMTC2, TM4SF4, NNMT, SLC4A3, FCN1, KRT7, TNFSF15, TLR4, CADPS, IL15RA, CHST11, PLA2G2A, KCTD7, ZCCHC24, PAPLN, KLK10, PLEKHS1, TBX18, CXCL3, CHPF2, SPON2, BNC2, ADAMTS4, CXCL1, LMO4, LILRA6, SIRPB1, SYNM, BCL6B, HLA-F, UBASH3B, ALDH1A2, MYEOV, UBTD1, MSX1, SLC25A28, EGFL6, AEBP1, PDLIM7, YEATS2, GPRIN1, PDPN, KRABD3, B3GNT9, DNAJB5, ABCC4, PTPN7, SFXN3, ERVMER34-1, APOL3, CD82, KLF7, CCN1, AIF1L, PPP1R12B, MEDAG, GAS1, TMEM108, NUCB2, ELL2, JAM3, GRHL1, FMNL1, SAA1, TMPRSS13, GPR161, TPK1, DNM1, UNC5CL, EBF3, DENND2A, RNF215, FHL3, SLC49A3, DIPK2B, PLPP5, MSN, ADGRA2, P2RY8, OSBPL8, RIF1, FGR, DNAJB9, LILRA1, CPLX2, CDH11, SLC29A1, C1orf162, NRP2, CBARP, ABCC1, IL2RA, PRDM1, SEC24D, THEMIS2, UBALD1, JAK3, IRAK2, GNAZ, TMEM163, OSCAR, PRR36, SPEG, DUSP4, GUCY1A2, TMEM86B, FIBCD1, CST7, EHD3, MINDY2, REG1B, MILR1, TCEAL3, PLXNA1, CHST3, CACNA1C, TGFBI, ADAMTSL4, RAPGEF4, RNF213, SPTBN2, PNPLA3, EVI2B, DUOX2, ENKUR, MCEMP1, STRIP2, CBLB, STING1, NR4A1, IFI16, TNFRSF1B, ASCC3, SEMA6B, FLNC, IL1RN, PALM2AKAP2, CCL24, PRKCG, CLEC4A, ME1, C1S, SQLE, SPAG4, XAF1, ARID3A, ZNF281, BTBD19, MYO1F, ITGA5, HRH2, ZBP1, MAP4K4, IQSEC3, UBE2L6, STX11, PHLDA3, ADCY4, DZIP1L, CDK14, CLSTN3, ALPL, HYOU1, SLCO4A1, PF4, SLFN11, PIK3R3, IL21R, GIMAP8, LIN52, HLX, TUBB6, FADS2, ABCA12, CLEC4E, QPCTL, SYNE1, LRFN5, SNPH, PDGFRB, RNF149, CFI, PDIA5, HTRA3, TYRP1, SERPINA1, BACE1, CX3CL1, TSHZ3, PLPPR4, NDE1, SEMA3G, ELP1, PPM1F, CSGALNACT1, CHD5, HDLBP, TPST1, CHSY1, PBX4, GPR68, FPR1, MDFI, TRIB2, CYTH4, CD38, PPP3CC, SMOX, HIF1A, FLRT2, CCDC85B, TTL, TNFRSF10C, CSGALNACT2, PRKD1, MUC17, AHNAK2, ETV6, PLXNC1, ADAMTS5, CLPTM1L, SLCO5A1, MAGEF1, ADRA2C, TCHP, RUBCN, NT5DC2, CHD6, ENC1, SPCS2, NRDC, AP1S3, NLRC5, CCDC88A, NCOA7, RNF180, HAPLN3, TPST2, IRS1, CNTLN, APLN, P3H1, CCDC137, IGFBP5, KIRREL1, CSF2RB, SPI1, SPHK1, MYH10, RTN1, GALNT10, COL3A1, PLEK, INHBB, SCD, MOCOS, LZTS1, SGMS1, BCL9L, AJUBA, STX1A, SEC14L1, TM4SF20, HOXC6, CLTCL1, CFLAR, MCAM, FAM20C, MAP3K3, SOX18, HDAC9, BEAN1, SLC11A2, SEMA4C, IVNS1ABP, ZMYM3, SLAMF6, WNT10B, PFKFB3, MGP, KIZ, RIPOR1, VIPR2, LAX1, SCARA3, GREB1, LYNX1, MYOM3, LCP2, TNFRSF6B, DLC1, EGFL7, RAMP1, UNKL, RABGAP1L, GBP1, PODN, GOLGA7B, FADS1, TRIM29, MAP3K8, KCNC3, COL27A1, ITGB3, NAV3, FCAR, NPTX2, HSP90B1, MRAS, ARID5A, PCOLCE, RNF19A, RAB31, SLC16A4, IRF4, VPS13B, TYK2, CFAP69, IL17A, PITPNC1, PI3, KIAA1755, NEBL, MGAT2, KCNA3, REG1A, OAZ3, MAT2B, REC8, GLT8D1, RASGRP1, ALPK2, OSM, DCHS1, CCDC127, CTHRC1, ZNF521, KCTD21, LCN2, RAB13, FRMD6, TENM3, BCAT1, STOM, MMP14, CLMP, RIPOR3, CHIT1, PLEKHO1, RHBDF2, MAD1L1, AGAP6, MARS1, KCNQ3, SPACA6, KIF21B, FIGNL2, IGF2BP3, FOXQ1, MAP3K10, PCDHAC2, KLHL17, ALDOB, IGF2, EIF5A2, LAMC2, DSG3, KRT5, EMG1, DNAH2, TRIM22, UNC13D, CSF1R, SAMD9L, PIM3, DENND3, DUOXA2, TRIM69, VEGFC, EHBP1L1, ANGPTL2, PALMD, ST6GALNAC5, ASAP1, NID2, PEAR1, NFAM1, NUGGC, PEA15, ANO2, EML1, CXCR1, ARPC1B, CEP170, HSPA12B, TTC28, LINGO1, FUT8, OLFML2B, PSORS1C1, DOK3, BICC1, RNF183, SMO, SAA4, OBSL1, MPP3, KRT6A, ANKDD1A, SGIP1, SRSF11, SOCS4, TNFSF14, PLCL1, ICAM1, MYRFL, HID1, ZNF385D, ZMYND10, COL1A2, TMEM158, SAMD15, PIEZO1, FAM167B, MAPKAPK2, MYOF, CNGA3, CKLF-CMTM1, MEIS3, NLGN2, STC1, CPLX1, NFKB2, ZBTB46, PRDM8, VMO1, FBLN1, TUBB3, SP110, SH3RF3, HSH2D, MAPK15, FCN3, RGS16, HM13, ITGA11, PACS1, COL15A1, MFAP2, FLT4, FNDC1, SMARCD3, TCN1, SALL4, NRP1, SPP1, TNFRSF8, TRAM1, SLC22A15, P2RY6, FURIN, KCNT2, COL23A1, BHLHE22, ZSWIM4, MIER2, FAM219A, ANKRD16, UNC13A, SP140L, SH3PXD2B, SLC4A7, ZFTA, AMOTL2, ARID5B, ADPRH, LOXL2, TTC7B, NXN, RSPO3, MED12L, SNAP25, ITGAX, SARDH, PLXNA4, GPR78, GAL, COL22A1, ERAP2, ADAMTS1, TWSG1, HSD11B1, SULF1, PLS3, ZNF697, MZB1, MAP3K6, FBXW7, CD93, MYO1G, GREM1, CARD6, TIE1, ABCA7, HIP1, CHST15, BHMT2, SVEP1, SFMBT2, C2CD2, HCAR3, RFTN1, DTX3, TSPAN18, SLC16A2, SLC11A1, FGD5, SERP1, CTSE, SLC7A5, PDX1, PLAU, SRD5A3, IRF1, CD84, SCRN1, PLA2G7, SND1, FAM133B, KLF2, ARSB, SPARC, RAB36, IFNAR2, PCDH17, CEP112, ARHGEF10, TCIRG1, ZNF519, ARHGEF17, FPR2, MXRA7, SULF2, ADGRG3, AQP9, COL5A3, LILRB4, PCSK1, NCF2, MACF1, MLLT11, MCM3AP, ROBO4, CYSLTR2, NOS2, SLC25A29, INHBA, NOVA2, AGT, ATF5, RASIP1, PTGIR, MSTO1, PIM2, EPHX3, PGGHG, CTSH, NCDN, CACNA1E, ADAMTS9, ZEB1, PCDHGC5, STAT3, ASPH, CCDC69, MMP10, IFITM3, CASP5, COQ10A, PTPN12, HTR1D, CREB3L2, FOXP3, FHL2, SOX5, APOBEC1, CPNE5, CARD8, PKN1, KCTD11, MAD2L2, S100A8, MDC1, RHEBL1, DTHD1, PIAS3, NALF1, VSIG1, ST6GAL1, RAD51D, APOL2, FSTL1, RELT, GLCCI1, BTG2, TEK, CPXM1, NCF4, RND1, GJA4, CCN2, SRGAP2B, COL6A2, COL1A1, SLAMF7, CHST2, MAPK12, MMP1, PPP4R4, PSPH, STXBP1, SBNO2, PHLDB2, SYT11, LARP4, HEG1, POU2AF1, CEP295NL, AKAP17A, VNN1, PRSS22, GGPS1, XBP1, GLT1D1, PCSK9, SNX20, IL1B, UTRN, ARSJ, KDELR3, CD55, DUSP10, SIRPA, ANAPC13, TMEM263, CD274, C2, G0S2, KRT80, PDCD1, NOD1, CXCL5, NEK10, TRPV2, KCNMB1, IFITM2, APOL1, ADGRG5, AGRN, TMEM165, PML, FGF2, NRN1, KLHL29, TMEM132A, ITGA7, PLA2G4E, CXCL8, SCUBE3, ERN1, NOL6, ABCA13, ADAM19, NCKAP5L, ATXN1, BMAL2, SIK1, COL8A1, GRAMD1B, MR1, ADM, LRRK2, C3orf80, PARP14, DCC, TBC1D2B, SLC38A6, KCNJ15, HNRNPA1L2, RANGAP1, CCDC3, MXRA5, CRTC3, NIBAN1, CIMAP1B, ABTB3, CFP, CPZ, VASN, CCDC136, LHFPL6, REG4, TREM1, OGT, BASP1, IL1RAP, GUCY1B1, OSMR, TNFAIP3, ELL, CMKLR1, CEBPB, EVC2, MMP25, SERPINB5, LMCD1, FAP, SLC1A4, KCND3, TNC, COLQ, LPIN1, KCNE3, CDH3, CD300E, AQP3, TPM2, SNTG2, TTC23L, SLFN13, FOLH1, STON1, IRAK3, SPATS2, GCNA, PDZK1IP1, WTIP, WASF1, SLFN12L, CA9, TAP1, FAIM2, SYNE3, CALML6, CCBE1, ANTXR2, LZTFL1, NCS1, FJX1, PODXL, IFFO1, SLC17A9, VCP, STIM2, NFKBIZ, KLHL30, ITPRIP, APOL4, FFAR2, ETV7, ADAM33, DSE, MICB, S1PR3, UPRT, KIFC3, GJC1, FLNA, TMEM255B, C1orf216, PCNX1, CRIP2, PGF, CAVIN1, RNF24, KCNA5, DAPP1, S100P, CDH5, GRAMD1A, ABLIM3, PTPN1, MAFF, PTGDS, RHOQ, VWA1, TMEM140, SAP30, ELOVL5, TGFB3, SLC8A1, IGFBP7, JCAD
Column: mmc1.xlsx-Sheet1-Unnamed_6

Genes (877): CNST, COA3, ASTE1, BCL2L13, NMNAT3, TRMT5, TNNC2, C15orf40, COBL, RNPEP, RPL36A, ABCA2, DNAH3, MDH2, RNF139, LGALS3, PKLR, CA12, CPM, CITED2, CD160, RABL3, GPX3, MAB21L3, ABCB11, CPEB3, ESRRA, MARVELD2, STMN2, FLVCR2, TSTD1, CLSTN2, LAMTOR4, AGPAT5, VIPR1, NHEJ1, CA2, SHROOM1, ODAD1, SLC19A3, SRI, TPRG1L, ABHD11, FZD5, FAM3A, FAM162A, AAMDC, ACAA2, LSR, DHRS1, ZNF768, CMPK2, MT1E, MTMR8, DENND11, NEU4, FHIP1B, GXYLT2, MED18, TDP2, COX7C, ARRDC4, TMCC3, CD9, TJP3, ATP9A, IL17RB, DPP10, GJB1, PPDPF, TTC38, MYO5B, OPN3, ZDHHC23, MYO9A, ADIRF, GRIK2, PBLD, MIER3, CTSA, MRPS33, SACK1G, ERMP1, NELL2, FAHD1, PRDX2, TAC3, MBNL3, RITA1, B3GNT8, SEMA5A, PITPNM2, LGALSL, FAM171A1, PRDX5, HECW2, KAT14, CALM1, BMP5, SHISA9, WASL, FMN1, TMIGD2, SUOX, KLKB1, GLYCTK, CHCHD10, SPINT2, SIRT5, ACADS, COX5B, UQCRC2, CMTM4, MRPL21, PTGR1, COX10, SYNE2, LANCL3, PHLPP1, TBC1D10A, PRR15, GPR39, SELENBP1, ADGRA3, ETNK1, TEC, TSPAN7, NDUFV1, RPS29, SOWAHA, OTUD7A, VMA21, BAIAP2L2, HOXB7, SLC27A4, PIGZ, PEX11A, PPP1R1B, ABCA8, TCTN3, CAT, NUDT16L1, UGT2A3, SCAP, TMTC3, TGFA, DEFB1, PTN, GIPC2, TST, NAALADL1, METAP1, PDE6A, NR6A1, SLC26A2, SLC36A1, NEK3, HADHB, RACK1, ADH6, KGD4, DSC2, SCO1, NDUFS3, PNPLA4, RPL23, TMEM171, SELENOW, ADAP1, ABCC6, PDLIM1, NDUFB9, P2RY4, EXOSC5, PCK1, SUCLG2, HADHA, STOML2, NBPF1, FMO4, CDH1, ELOVL1, NOA1, SSTR1, DLST, PGAP3, FXYD3, ELF4, USP2, BPHL, TIMM17B, LGMN, HSD17B2, PTBP3, THRA, CPVL, ID3, ZNF91, SATB2, SLC35A4, COX6B1, CRB3, PHYH, CHP2, PKDCC, PYGB, MAST2, BAHD1, CIPC, ZNF644, RMDN2, IGSF3, CHP1, MAP3K21, CCDC183, RNF5, ESPN, GFRA3, KCNK5, MRPS18B, PANK1, AMACR, VDAC1, NDUFB2, CYP2S1, PDK4, MPND, TMEM192, LMAN1L, CYP4F2, SLC25A34, EDN1, WNK2, SUMO1, HSPA1B, ZNF575, PLCD1, SLC23A3, MPI, ALDH18A1, MACROD1, RFK, GALM, P2RX4, MUC20, PKHD1, SPINT1, SLC16A1, RAB40C, HECTD3, COX6C, AQP7, DOC2A, LGR6, CYP2R1, EDIL3, RPS14, GLB1L2, IDH3B, SLC16A9, ETFB, NRXN1, IMPDH2, SLC39A5, RASD2, RNF167, APBA1, TIMM13, SGK2, NDRG2, RAB6B, OPA1, MT1F, TRABD2A, ARPIN-AP3S2, GLP2R, MGLL, RAPGEFL1, LYRM7, ASPA, GNA11, CDK20, SOX10, SIAE, MRPS9, RPL18, FDX1, LRRN2, MAD2L1BP, MTSS1, HRCT1, PHF3, PTP4A1, NTAN1, DMRTA1, APLP2, IGBP1, RAE1, DDAH2, HES5, HSPA1A, SLC4A10, MED14, PEX26, TRAF3IP2, ZNF774, TERT, DACT2, SNX30, LMTK2, ZKSCAN1, ANKRD40CL, PGM1, BCL2L15, LFNG, B4GALNT2, PFN2, KHK, ERLIN2, NCKAP5, CKB, SLC16A5, UGT1A1, SFXN1, CHGB, LIPC, EFR3B, GSTK1, EHHADH, PRELID3B, CNNM4, SMPDL3B, AIFM3, PAQR8, IHH, PRADC1, RPP25, DNAJC11, SLC25A20, TENM2, ATG4D, NETO2, NDUFAB1, SUGCT, SPR, FAM234A, PAK4, PITX2, LIN7C, H1-0, IP6K2, ETFA, RBFOX1, GLTP, FABP1, H3-3A, DBP, OVOL1, MARCHF8, PXYLP1, SLC25A26, PTGES3L-AARSD1, GAL3ST4, KLRC1, VAV3, IARS2, C1orf226, GPR15, UGT1A10, TMEM14C, NRARP, MCRIP2, GSTM4, VSIG10, CLCN2, ASAP3, PLPBP, ELMO3, SH3YL1, ESYT1, ALDH1B1, SMIM22, ULK3, ATP5F1A, CAPN13, ADH1C, LPCAT3, PEX13, TRAPPC6A, STARD10, PROSER2, ATP5F1C, HMGCS2, GPA33, CHPT1, SHD, CFAP20, ATP5PB, SCML2, COX6A1, DGCR6L, URAD, ZSWIM5, EFNA1, HIGD1A, TRPM4, MGAT4B, IQGAP2, SCN4A, ILDR1, PPFIA3, PAQR5, H4C8, TMEM129, TCP11L1, SHROOM2, HMGCR, SYT10, RMND5A, SLC25A13, SNX15, IQCN, HNF4A, LCN15, RPL9, CNTFR, TENM1, CD320, CYB5B, ARSD, FCGRT, FGFR3, NDUFS1, GNG12, RPS10, SEMA4G, PRR13, PLIN2, CHST8, NUDT12, RDH5, CKMT1B, TSPAN6, ARHGAP44, IMMT, NDUFS7, CRLS1, C2CD5, KRT18, LGR4, HMGCL, OAF, BAD, ACOT8, SDHB, ARHGAP18, CAMK2N1, A1CF, ARHGEF5, ACOX1, CRLF1, RGMB, CPNE2, CTPS2, PAF1, UGT1A7, ASPG, FOXL1, NDUFB10, CLMN, SCN5A, CFD, CAAP1, TMEM170A, HSPB1, FGFR2, CRACDL, TOB1, C1orf210, SLC51B, KIAA1671, TMEM120A, PPM1A, IQSEC2, KANK4, ME3, ARF3, PRXL2A, OXNAD1, PAPSS2, TCEA3, FAM135B, BAIAP3, PMM1, HADH, RPP30, TSC22D1, ETHE1, SPPL2A, CNNM2, BZW2, SLC22A23, GCNT2, STAP2, BMP8B, AUTS2, ATP5F1B, MRPL41, CYP2J2, FOXD2, D2HGDH, LRRFIP2, FTH1, SLC13A2, SLC4A4, AQP8, TOM1L2, ACO2, HHIP, SEPHS2, MYL6, KCNK10, RAB11FIP1, TMEM53, MPST, CHMP4B, IGSF9, GUF1, PTGER4, ABHD14B, STRADB, CHDH, SPMIP4, PFKL, STBD1, SLC20A1, PCK2, C1orf115, ZNF703, SMAD7, KRT8, NAA30, PLCE1, PHB2, DAGLA, PRKACB, SLC52A3, RPS18, CHKA, SLC22A5, ARHGEF37, STK31, ACOT4, HSD17B11, LRPPRC, ERI3, FAAH, GRB7, ERLN, TSEN2, NICOL1, HAVCR1, HSPA9, GOLT1A, RPSA, ZC3H12B, BCKDHA, MRPS24, ECHS1, FANCD2, TRPM6, TMCO6, FKBP4, ZNF141, TTLL6, COQ9, FAM161B, DOCK1, SLC66A2, ZNF395, TMEM72, TMEM253, ACSF2, CEP63, LCMT1, COX5A, RPS6KA6, SLC27A2, PLEKHG6, ADD3, ANO10, ACAA1, CPTP, SUCLG1, LILRA4, DYRK2, DBI, CDHR1, CES2, TMEM177, HTATIP2, NHERF1, ACOT7, SYNPO, SULT1A1, SLC25A6, TACO1, NACC1, LGALS9, SAMD13, CUL3, GPRC5C, TSFM, VLDLR, PHLPP2, ACSS2, RPL27, MIER1, PADI2, ANK3, MIEF2, EPB41L3, CCNJL, PRDX6, SLC35D2, ACOT2, SH3BP1, UBE2A, EPB41L1, SPTLC3, AFG3L2, SLC17A4, ZSWIM3, DDR1, RXFP4, SNRNP25, UQCRC1, PDXP, MPC2, PDCD4, VIL1, HENMT1, APOBEC3B, CEBPA, RETSAT, CBLC, SLC14A2, MT1X, MGST3, SDR42E1, CLN3, UNG, GRIA4, TMEM141, SVOPL, THNSL1, SNX13, CFTR, DHRS7B, BSG, DDC, DDX60, PXMP2, PHGR1, TLN2, COX4I1, SLC25A33, ASB13, CYC1, SLC38A4, OTOP2, CLDN23, KBTBD11, APPL1, ADAMDEC1, ALKBH7, USP19, EIF4EBP2, C4orf36, DTX4, SLC9A3, PRUNE1, C1QBP, CDC42BPG, BDH1, SERINC5, EPHX2, FH, TLE2, TMEM63C, SCP2, PXMP4, CXADR, ERBB2, LGALS4, EPB41L5, MKRN1, LRIG2, PPARG, CDHR5, CCDC9B, APTX, NXPE2, NMT2, PLEKHB2, FLRT1, PDHA1, AGFG2, PHLDB3, TRAK2, MRPL24, ATP1A2, MRPS25, SLC44A1, TRIM24, UGT1A6, CRYL1, NDUFA1, SLC37A2, BMP3, XPNPEP1, DOLPP1, FAH, ZNF681, RNF128, CMBL, GRAMD4, MOCS1, IQCM, SERINC2, PRKG2, TESK2, KCNV1, P2RY1, NEURL1B, ZDHHC11, RPLP2, CPT1A, SLC60A1, CDH17, MPP7, STK38, SLC44A3, PLXNA2, CYCS, ZBTB7C, ECI1, ATP5MC1, TMT1A, CLYBL, CCSER1, COXFA4L3, ZNRF3, SLC25A23, KIF1C, MAPK3, MROH7, EPHA1, MYO1D, NAAA, PYCARD, NBR1, NCEH1, LRRC19, PCSK2, RIDA, CLDN15, LDHD, ANKH, TINAGL1, PSPN, FAM168B, AGMAT, RALBP1, NCKIPSD, ATP5MC2, NDUFB7, HMGA2, LCOR, POLR2J, CPT2, ACADSB, KLK3, AGPAT2, ACAT1, GUCA2A, BTBD3, RAVER2, TEF, CNTN3, RNF157, LGI4, FLNB, MTIF2, ACVR1C, RCN3, TPRN, HPDL, BLOC1S1, PPARGC1A, ENTPD5, ZNF217, GPD1L, ECH1, TMT1B, MRPL12, CDX2, SCAND3, ORC2, EXPH5, GAB2, STEAP3, CNTN4, MVP, CCDC17, PDE8A, CNPPD1, ACOT11, TMEM37, TMEM98, TP53INP2, CS, RBM20, PLPP1, PLOD2, CFL1, GTF2A2, CD2AP, RRAS2, ATP5PO, LIAS, UQCRH, MAOA, C1orf21, CD164, AIFM1, PDK2, DSP, HTR3E, ATP5IF1, PEBP1, GHITM, EGFR, LETM1, NDRG1, SH3D19, MTBP, CYP2B6, ENDOD1, MYO1A, CXCL14, SLC37A4, DISP3, ADH5, PTGDR2, MEST, MYLIP, PGRMC1, SIRT6, CDKN2B, AHCYL2, BKGD, MPZ, SLC9A1, PTGDR, ZNF701, TMEM238L, PCSK6, ZDHHC11B, ADRB3, XYLB, SPIRE2, CCDC112, NTRK2, UGDH, TLCD1, CRAT
Column: mmc1.xlsx-Sheet1-Unnamed_9

Genes (248): TMEM263, RASIP1, FAM20A, TCN1, NOS2, FIBIN, C4BPA, RHOQ, IGFBP5, KRT80, PALMD, LRP8, SPNS2, PPP1R12B, ARL1, SERPINB5, EVI2B, CHIT1, MGP, VRK2, CCN4, TNFRSF8, GLCCI1, SACK1A, TNC, SLC43A1, PALM2AKAP2, CHST2, ERAP2, IL21R, GUCY1B1, OTULIN, NUCB2, RASGRP1, PCDHAC2, ALOX5, DNAH9, SEC11C, PDE6G, MMP1, SLC11A1, SLAMF6, SQLE, CADM1, CXCL2, CXCL8, FAIM2, SERPINA3, HDAC9, CCN2, CXCL5, DUOX2, MAP3K8, XKR9, STRIP2, ELOVL5, PRTG, KCNQ3, HRH2, CTSE, BTN3A1, TMEM165, GJC1, PCSK9, ME1, CDKN2C, AFF2, ALDH1A2, ANXA1, CD84, ADGRF1, HS3ST3A1, BICD1, RAMP1, SERPINE1, MYH10, KLHL5, REG3A, NUP188, SAMD9L, CTHRC1, TRIB2, MUC17, IL1RN, APOL1, TMCC1, CACNA1E, FAM91A1, SAA2, CD300E, LCN2, MARS1, STARD4, REG4, DAPP1, THSD7A, GALNT10, XBP1, CFB, SLC4A7, RNF213, LAX1, DTHD1, JAKMIP3, DNAH2, ROBO1, BGN, SYNE1, INHBA, DUOXA2, S100A9, APOBEC1, GPCPD1, PLS3, SRPRB, CDC25B, PLAU, CYSLTR2, NEK10, MCFD2, ASPHD2, RIF1, AMN1, RSPO3, ARHGAP24, FILIP1, GREM1, RPAP2, SPCS2, TNIP3, KIZ, PSMA3, IL2RA, CXCL3, KCNJ15, CD274, ACSL1, TACSTD2, AASS, DMBT1, SLC25A29, IFITM3, GOLGA7B, B3GNT9, REG1B, BMAL2, ABCA13, TTL, TMEM158, LIN52, COL6A3, SERPINB8, GBP5, CARD6, ELK3, ZNF43, ZNF521, MINAR1, LMO4, NCF2, PTGDS, KCTD7, CCDC3, PIK3R3, CST7, SLC28A3, CLDN1, P3H1, ELP1, DCAF17, FLRT2, S1PR3, MOCOS, CARD8, CTPS1, TMSB15B, SORCS2, AIF1L, SCUBE3, PHF21A, SLC16A4, EIF5A2, CD38, SAA1, HIF1A, ADSS2, IGF2, RBAK, REG1A, PNPLA3, AHNAK2, VSIG1, GRHL3, PIM2, PRSS22, MSI2, FGF7, ANGPTL2, ZNF519, AP1S3, ANXA7, CXCL1, ST8SIA4, UNC13D, VNN1, CLDN2, FBXW7, IL1B, EFCAB7, ARHGEF3, PI3, FCN1, LSAMP, PRRX1, KPNA2, DDHD1, PDZK1IP1, INSIG1, FAM110B, TNFRSF6B, PEA15, SCD, TIMP1, NUP43, SRD5A3, MMP3, DNAJB11, SLC6A6, RASGRF2, NKX3-1, ABCA12, CDH5, IFITM2, S100P, CPEB4, FICD, ITGA5, C4BPB, VEGFC, NOL6, LAYN, EIF5B, HNRNPDL, KIAA0040, KIFC3, ST3GAL4, NIBAN1, ZBP1
Column: mmc1.xlsx-Sheet1-Unnamed_12

Genes (144): PCK2, NBPF1, HSPB1, TMEM98, MYO1C, PKLR, FCGRT, APLP2, ECH1, PDCD4, ZDHHC11B, OAF, ME3, MPND, PXMP4, SDSL, FAM234A, GPN2, CPT2, DOC2A, CHP1, GAA, PEX26, TKFC, LTBP4, RALBP1, AMN, ULK3, SLC25A23, TMEM59, ZKSCAN1, GRN, SNX30, SYNE2, CYP2B6, AAMDC, PHYH, HOXB7, SEMA5A, FTH1, LTK, P2RX4, TMEM177, ZNF395, WWP2, PLOD2, HMGCL, CTSD, DYRK2, ROGDI, MT1F, MEX3A, EPB41L3, RSPH6A, MCRIP2, ACOX1, LCN15, PGAP3, RCN3, NICOL1, GPX3, ZNF358, NCKAP5, CTSA, PRDX6, SLC16A5, CAMK2N1, STBD1, PRXL2A, APBA1, DDX49, ZDHHC11, PRR29, LGI4, CTSW, H3-3A, GEMIN4, OPN3, TMEM63C, SLC26A6, TRPM6, FOXL1, MUC20, TEF, MBOAT7, KAT14, MROH7, PROSER2, EXOSC5, ADAP1, TPRG1L, PTGER4, CYP2S1, CRACDL, TMEM141, ADD3, EXOC3, CYP27A1, MRPL41, ZNF444, NEK3, PDK4, CCDC183, TSPAN7, ARRDC4, GPRC5C, SLC19A3, SMAD7, PMM1, PRSS36, FOXO4, ESPN, LGMN, SNX15, SLC13A2, BAHD1, NDUFS1, SLC36A1, PLCD1, TMT1A, ACSF2, CPEB3, TRAPPC6A, PLA2G12B, SLC66A2, SELENBP1, SULT1A1, ZNF701, UQCRC1, BPHL, DGCR6L, TCP11L1, FXYD3, TMEM120A, CIB2, GAB2, CRAT, CCDC17, CAPN13, MKRN1, SCO1, SMPDL3A, ABCA2, H1-0
Column: mmc1.xlsx-Sheet1-Unnamed_15

Genes (237): TFAP2B, NFATC1, KLF16, KLF13, TAL1, FOXO3, NR5A2, DPF2, SMAD4, MZF1, KLF4, GLI3, HDAC1, SIN3A, ZIC1, HSF2, NFE2L1, NKX2-5, TFDP1, LEF1, ETV3, NKX2-1, CLOCK, ETS2, SMAD3, GTF2IRD1, NR2F1, NR3C1, ZBTB48, ETV1, GLIS3, ATF3, CTCF, SPDEF, KLF17, ELK4, HNF4G, EOMES, SCRT1, GABPB1, ELF3, RUNX3, E2F1, NR1H2, E2F4, REL, TAF1, ERG, SP4, NR2F2, KLF9, ETV2, EGR3, SREBF2, TEAD4, SMAD2, PRDM4, KLF15, STAT3, RAD21, KLF12, NFIC, FOXN1, RXRA, RELA, RARA, NR1I2, IKZF1, GLIS2, NRL, DIDO1, KLF1, GTF3C2, RUNX2, ETV7, ILF3, PAX6, LCORL, PPARD, MAX, ERF, FLI1, TBX3, NR1H4, TFAP2E, IRF3, PPARA, TGIF1, HNF4A, HAND1, ELK1, ZNF76, ZBTB7C, TBX21, SOX4, BACH2, AR, ESRRA, IRF1, CREB1, RARG, BMAL1, GATA3, SP2, GABPA, HSF1, MYOG, IRF4, FEV, STAT6, FOSL1, FOXA2, NR4A2, EP300, PAX2, NANOG, THRA, ESR2, STAT2, SMAD1, ETV4, HES1, NFATC4, TRIM28, GLI1, SPI1, ZBTB7B, GCM2, FOXO1, ZBTB17, JUND, TP53, HDAC2, CEBPD, TBXT, RXRG, FOS, NHLH1, ETV5, ZIC2, THRB, GTF2I, TFCP2, ESR1, EGR4, SREBF1, KLF6, REST, MAFG, KLF8, FOSB, EGR2, NR1H3, PPARG, ZIC3, TFAP2A, FOXI1, SP3, SP1, ZBTB33, YBX1, ETS1, TFAP2D, ELF1, VDR, KLF7, RUNX1, NFATC3, KLF10, MAZ, ZNF282, PAX3, GATA4, NFE2, MAF, HES7, NFKB2, STAT5B, RXRB, TFAP4, TCF12, WT1, RORA, NFIA, MAFB, JUN, FOXO6, BRCA2, E2F3, NR3C2, RARB, NFKB1, BCL3, ELF4, NR5A1, GLI2, GATA2, SMAD5, TCF3, NRF1, SALL2, KLF3, STAT5A, E2F2, NFATC2, TFAP2C, BCL6, EGR1, BACH1, PAX5, MYBL2, ZEB1, STAT1, GLIS1, MAFK, KLF2, NFIB, SNAI1, ZNF281, GATA1, KLF11, NR4A1, SFPQ, PHB1, PGR, GCM1, JUNB, FOSL2, NFIX, NR1I3, RBPJ, KLF5, NFE2L2, STAT4, ZNF462, TBX2, HOXA2
Column: mmc2.xlsx-PSC_UCvsUC_Upregulated-ID; mmc2.xlsx-PSC_UCvsUC_Upregulated-Gene_symbol

Genes (378): SPIB, ZIC2, ELK4, FOXH1, KLF8, SMAD9, FOXF2, KLF12, FOXD3, SMAD3, SMAD1, ETV5, MAX, JUNB, STAT3, ASCL1, ZIC3, KLF9, AR, POU1F1, RBPJ, RORA, HNF4A, HOXD9, REST, CTNNB1, SOX18, TFAP2E, SIRT6, SNAI1, NR3C1, ELF4, PPARA, ZBTB17, IRF8, POU4F2, GLI2, BHLHE40, ATF4, NFAT5, PHB1, MAFF, NR1I3, NFE2L2, HOXD10, ETS1, NFATC4, SOX5, ASCL2, MYF6, ETV4, ETS2, FOXO1, HBP1, NR1I2, PDX1, GLI1, TBX3, HDAC1, TFEC, GTF3C2, SOX4, RELB, PAX4, SOX13, GCM2, PAXIP1, BHLHE41, HOXC11, MSX1, SOX7, ERF, HOXA13, GTF2B, POU2F1, TWIST1, TBXT, XBP1, HOXB2, TFAP2B, NR5A1, ZNF281, HLTF, NFKB2, DIDO1, HNF4G, ESR1, E2F8, FOXP1, HEY1, PAX5, DBP, SP1, CEBPB, STAT6, RELA, XPA, PAX2, SOX14, RUNX1, USF1, CEBPA, SMARCC2, FOSB, NEUROD1, FOXA2, MAFG, NFATC3, ELF2, MECP2, THRB, NR4A2, MYOG, EGR4, CBFB, STAT2, TBX4, ATF3, IRF7, CLOCK, MAFB, FOXI1, GLIS2, GLI3, SMAD4, KLF6, CDX2, ELF3, ZNF76, MZF1, HAND1, TFAP2C, RFX5, TAL2, YBX1, NFE2L1, KLF4, SRY, ZNF462, RARB, TRIM28, GATA1, HSF2, FEV, NFIB, STAT4, PAX6, SOX12, KLF3, MXD3, STAT1, ETV2, FOXG1, SPI1, HOXC13, NFIX, GCM1, NFATC1, SP4, KLF11, TFAP2D, GATA3, SOX15, KLF13, HSF1, PAX3, BATF, ESRRA, GATA6, IKZF1, GABPB1, NRF1, EN1, HAND2, PAX1, HELT, SOX3, KLF10, SPDEF, EGR3, GATA4, GTF2I, PBX4, NR4A1, FOXF1, MYCN, FOXO4, HNF1B, ELF1, FIGLA, CDX1, CEBPD, BCL11A, MYOD1, SRF, EMX2, ELK3, EGR2, KLF17, SREBF2, STAT5B, LCORL, LEF1, ATOH1, THRA, RXRG, SNAI2, NR1H4, MAF, FOSL2, EP300, E2F2, LHX2, KLF5, HOXB9, NFIA, NR1H2, FLI1, E2F3, HOXB6, NRL, TCF7, TFE3, TCF4, HEY2, PARP1, IRF3, PRDM4, ETV7, CEBPG, HOXA9, GLIS1, DDX20, RXRA, ESR2, HNF1A, NKX3-1, STAT5A, MXI1, NR5A2, TBX5, TBX2, TCF7L1, NFIC, ELK1, EGR1, MXD1, TFAP4, SOX17, RARG, TGIF1, REL, MEF2C, NFATC2, TBX21, GABPA, MAFK, SP2, ZIC1, TFEB, TFAP2A, HOXA2, CTCF, SOX8, NCOA2, CEBPE, SMARCA5, MYF5, ZBTB7C, IRF1, FOXK1, IRF6, SOX2, ERG, MXD4, NHLH2, HOXD13, JUN, ZBTB33, FOXA3, E2F4, KLF1, LYL1, SMAD2, RAD21, NR2F2, BCL6, IRF5, TCF7L2, SOX11, ZBTB21, KLF15, NFE2L3, SOX9, FOXO6, ETV6, MECOM, FOXA1, SREBF1, ZNF580, HES1, HMGA2, RXRB, JUND, ZBTB48, MITF, ZNF335, NHLH1, IRF4, TP73, TAF1, MAZ, DLX3, SMAD6, HDAC2, NKX2-5, CUX1, GLIS3, NFE2, NR1H3, ZBTB7B, FOXO3, USF2, IRF9, WT1, POU5F1, NR2F1, HOXA10, MYC, BACH2, RUNX2, BRCA2, KLF7, NANOG, FOXM1, ZNF7, ZNF282, TP63, SP7, SOX21, SOX10, BACH1, KLF16, PPARD, RARA, ZEB1, DPF2, PPARG, VDR, SOX1, HOXC10, TP53, TAL1, SIN3A, SP3, TCF3, LHX3, SMAD5, SOX30, IRF2, SMAD7, ILF3, PAX8, EOMES, FOS, TFCP2, FOXJ1, TEAD4, BCL3, KLF2, TCF12, SALL2, NKX2-1, FOSL1, RUNX3, HMGA1, SOX6, NFKB1
Column: mmc2.xlsx-PSC_UCvsCtl_upregulated-ID; mmc2.xlsx-PSC_UCvsCtl_upregulated-Gene_symbol

Genes (338): NFATC3, TWIST1, YBX1, SMAD5, GCM2, EGR1, MZF1, STAT5A, MXI1, ZNF462, KLF1, SOX14, GLI1, ATOH1, TAL1, SOX30, ARNT, HNF1B, SOX17, TFAP4, MYF5, NFAT5, JUND, NKX2-5, FOSL2, SPDEF, TFE3, TP73, ESRRA, MAFK, EMX2, RXRA, FOXJ1, PAX6, FOXF1, SP2, TBX21, RBPJ, HES7, MXD1, NR1H3, EGR2, SOX7, NFIC, FOXH1, SIN3A, HEY1, MYOD1, MXD4, SNAI1, ATF3, FOXA1, BHLHA15, XPA, NR1H2, PRDM4, REST, NFATC4, TCF3, TFAP2A, NR1I3, HES1, USF2, ZBTB7B, HOXB6, ZBTB48, BCL6, E2F8, HBP1, MYC, HELT, NR1H4, DPF2, CLOCK, SREBF2, TFAP2B, NRF1, E2F2, THRB, BHLHE41, ZIC1, GLIS2, NFE2L3, HOXA10, PPARD, GATA6, TFEC, KLF8, FOXF2, GATA4, POU5F1, HAND2, E2F4, TFCP2, ZIC3, RARA, KLF16, DLX3, CEBPA, HNF4A, MAF, TBX4, AR, NFIX, CDX1, NR4A2, TCF7L2, TBX2, FLI1, NR3C1, NCOA2, NRL, GLIS1, KLF15, NFIA, LYL1, TFEB, CDX2, ESR2, PAX4, TP63, PAX5, USF1, GATA3, FOXA3, RUNX3, FOXO1, MYOG, PAX2, SOX10, NANOG, SMAD3, MSX1, SOX5, HOXB2, POU2F1, MYCN, HAND1, HDAC2, TGIF1, LHX2, EN1, PHB1, TAF1, MEF2D, ASCL1, KLF17, ETV7, TRIM28, RARB, POU1F1, BCL3, ZBTB21, CTNNB1, NKX2-1, FOSB, KLF3, PPARG, TEAD4, SOX13, RXRG, HOXA9, NR4A1, KLF7, ELF3, SATB1, ZBTB5, MXD3, GATA1, NFATC1, TCF4, NFE2, NKX3-1, ETS2, PAXIP1, SOX18, BMAL1, FOXM1, MEIS1, MEF2C, SOX21, KLF13, KLF4, FOXP1, TCF7, SP1, CREB1, NFKB1, SMARCC2, NFATC2, LHX3, ZNF282, EN2, EP300, NFIB, EGR3, TBXT, TFAP2D, MAX, KLF10, NR1I2, KLF12, FOS, ZEB1, FOXD3, JUNB, NHLH1, PAX1, BATF, ZBTB17, BACH1, FOXA2, SOX8, KLF9, LCORL, KLF6, STAT3, REL, CUX1, TBX5, NHLH2, SMAD4, HDAC1, DDX20, SNAI3, SOX12, BRCA2, ZIC2, SMAD2, NEUROD1, FOXO4, FIGLA, SALL2, MESP2, NR2F2, VDR, RUNX2, HNF1A, DIDO1, NFE2L2, TCF12, CEBPD, SOX3, ZBTB33, FOXO3, ELK1, TBX3, NR5A1, ERG, NR2F1, ZNF281, PAX3, CBFB, IRF3, KLF2, SCRT1, RAD21, HOXA2, GTF2IRD1, GTF2I, CEBPB, SOX1, SRF, SOX9, THRA, KLF11, RORA, ETS1, MITF, GTF3C2, E2F7, SOX15, PDX1, ZNF76, HNF4G, MAZ, TCF7L1, ZNF335, RELA, SOX2, BMAL2, ZNF580, HSF2, TAL2, HSF1, TFAP2E, SP3, TFAP2C, NFKB2, ESR1, SNAI2, LEF1, JUN, WT1, ZBTB7C, IKZF1, RXRB, RFX3, NR5A2, GLI2, PPARA, GLIS3, KLF5, ILF3, MAFB, MAFG, SOX6, FOXP3, MYF6, ETV5, DBP, BACH2, SP4, HEY2, SMAD7, NFE2L1, ASCL2, MAFF, E2F1, FOSL1, ZFP91, CEBPE, FOXO6, SREBF1, SOX11, PAX8, E2F3, BHLHE40, GATA2, SOX4, SRY, GSC2, GCM1, CTCF, RUNX1, GLI3, HOXA13, TP53
Column: mmc2.xlsx-PSC_UCvsCtl_downregulated-ID; mmc2.xlsx-PSC_UCvsCtl_downregulated-Gene_symbol

Genes (385): DIDO1, KLF2, ATF4, CUX1, FOSL1, FOSB, ATF6B, SNAI2, SIRT6, POU5F1, NFE2L3, SP3, STAT5B, NFATC1, HOXB9, WT1, EGR3, SREBF2, SALL2, SHOX2, ONECUT1, SOX3, TBX2, SCRT1, POU2F1, GATA2, GLI1, RORA, SMARCC2, SOX21, HMGA1, BMAL1, MECOM, PBX4, HOXA9, GCM1, MZF1, ASCL1, SOX14, FOXP3, ARNT, HMGA2, NFIX, ZBTB7B, MSX2, PPARD, FOXD3, KLF1, SPI1, ASCL2, SRF, RUNX3, NR4A2, HOXD13, BRCA2, BMAL2, TFAP2A, KLF16, HAND1, LCORL, AR, HOXA10, SRY, FOXF1, TFCP2, NHLH2, XBP1, NR1I2, RELB, HOXC10, E2F1, HOXA13, OTX1, KLF17, YBX1, TEAD4, TBXT, CEBPG, GSC2, RUNX1, SMAD3, SOX8, ERF, PAX5, NR4A1, TFEC, PAX1, MYF5, NR3C1, ZNF282, CEBPD, HOXB13, HOXD10, SMAD7, PDX1, ETV2, CLOCK, NFIA, SOX10, ETV5, PITX1, FOXA2, CEBPA, TCF12, NR5A1, SOX7, STAT1, ESR1, HOXB6, ISL1, TP53, SOX1, HEY2, STAT4, MAFB, STAT3, RXRB, SOX13, ZBTB7C, TFAP2C, ZBTB17, IRF8, PAX7, SOX6, PAX2, ZNF281, RXRA, PAX3, FOXI1, JUN, GATA1, ELF1, SMAD5, HLTF, BCL11A, ZIC2, BATF, NFE2L2, GLIS1, GCM2, MYCN, FOXG1, STAT2, PARP1, KLF15, SOX18, ATF6, ELK1, HOXC11, GATA6, SATB1, NR5A2, NFKB2, CDX4, RAD21, BCL6, KLF6, IRF5, PPARA, GTF2I, ERG, E2F8, NCOA2, GATA3, FOXA1, ZNF7, HES1, MAFG, HNF4A, VDR, HDAC1, NFKB1, TCF7L2, RARA, MAFF, BACH2, PAX8, TFAP2B, IKZF1, RFX5, MSX1, NKX2-1, CEBPB, MYF6, MAFK, TCF7, CDX2, SOX17, MECP2, TGIF1, DDX20, SOX5, USF2, OTX2, NR2F1, TCF4, FOXA3, IRF7, HNF1B, KLF5, BACH1, POU5F1B, MXD1, HEY1, HOXD12, KLF7, MXD4, SOX9, NFE2, IRF4, FOXP1, NR1H4, DBP, FOXO4, RUNX2, TWIST1, SOX4, HOXB2, ONECUT2, SOX12, EMX2, SOX15, ZIC3, SMAD2, PAX6, LYL1, PPARG, STAT6, ETV7, CEBPE, POU4F2, ZNF580, GLI3, TP73, HAND2, FOS, USF1, HDAC2, NFE2L1, CDX1, GLIS2, EOMES, GTF2B, LHX3, LEF1, HOXD9, TRIM28, PHB1, REST, REL, ZBTB16, TBP, FLI1, PAX4, RBPJ, HOXA2, NEUROD1, EVX1, SOX2, KLF9, FOSL2, KLF10, TBX3, ELF3, TBX4, FIGLA, NFIB, PRDM4, MITF, ZNF462, IRF3, SP1, SNAI1, SIN3A, KLF12, CTNNB1, HNF1A, DLX3, SOX30, ETV4, ATOH1, IRF2, TAL2, POU2AF1, HOXC13, NFATC4, POU2F2, POU1F1, MEF2C, FOXO1, STAT5A, ZBTB48, FOXK1, ZBTB5, TFE3, NFATC2, EGR1, DPF2, NRL, TBX5, POU3F3, BHLHE41, JUND, TCF7L1, MYOG, SP4, SMAD4, KLF11, FOXF2, MAF, DLX2, HBP1, POU3F2, ETS1, TBX21, HELT, BCL3, EN2, GATA4, CTCF, TFEB, MXD3, SPDEF, MAX, GLI2, NR2F2, KLF13, CRX, RARB, ETS2, TAL1, KLF4, EN1, MXI1, SMAD1, NKX3-1, NR1I3, SP2, ATF3, FOXH1, TEF, SREBF1, KLF8, POU2F3, LHX2, ZIC1, TCF3, RELA, KLF3, TFAP4, NKX2-5, ETV1, TP63, MYOD1, HSF1, SOX11, THRB, RXRG, HSF2, ZBTB33, MEIS1, ESRRA, ZEB1, FOXO6, CREB1, HNF4G, IRF1, NFIC, EGR2, NFATC3, NANOG, NFYB, NHLH1, MYC, POU4F1, FOXJ1, JUNB, FOXO3, EP300, MAZ, IRF6, GLIS3, FOXM1, IRF9, BHLHE40
Column: mmc2.xlsx-UCvsCtl_upregulated-ID; mmc2.xlsx-UCvsCtl_upregulated-Gene_symbol

Paper: PMC11815658 (part 1 of 2)
